Paper: PMC9105235
Gene lists read by software from the paper's tables and supplementary files (Rummagene). Names were converted to human gene symbols, whatever the organism studied; row order is not kept.

Column: ijms-23-05151.nxml--Unnamed_0
Caption: Among the 66 BTB-domain containing proteins identified in CUL3 immunoprecipitates (**Table 1**)  BTB-domain proteins interact more with CUL3-∆9IBTKKBTBD6KLHL42KLHL9SHKBP1KLHL22KLHL21KLHL26KLHL8KCTD9BACD3KLHL15BTBD9KLHL12KLHL20KCTD3KLHL23ENC1KLHL7BTBD2KLHL18KLHL13ACTIN-BINDING PROTEIN IPPKBTBD7BACD2RCBTB1RHOBTB1KBTBD4BTBD7KLHL36KLHL25RHOBTB3KBTBD2BTBD10KCTD20KLHL17KBTBD8BACD1KCTD18RCBTB2GIGAXONINBTBD1ZBTB10KEAP1KLHL24BTBD8KCTD6KLHL28KCTD17KCTD2ZNF131KLHL11KLHL5BTBD6KLHL2ZBTB7AKCTD5BACH2Galectin-3-binding proteinKAISOBACH1BTBD11ZBTB14ZBTB21ZBTB1ZBTB17
Genes (19): ZBTB21 KLHL2 KBTBD2 KCTD18 KLHL24 ZBTB17 KLHL5 KCTD5 KLHL17 KCTD2 KLHL11 ZBTB1 ZBTB35 RCBTB2 KLHL28 ZBTB7A BTBD1 ZBTB14 KCTD6
